Paper: PMC7131892 (part 208 of 222)
Gene lists read by software from the paper's tables and supplementary files (Rummagene). Names were converted to human gene symbols, whatever the organism studied; row order is not kept.

Column: NIHMS1554664-supplement-Sup_DataSet_6.xlsx-GO_Astro_PD-Unnamed_78
Genes (62): ABHD17A, ADK, AP3B1, BST1, CAMK2D, CAVIN4, CCL20, CD244, CDK18, CDKN3, CKLF, COCH, CRKL, CST9L, DCTN2, DERL3, EIF2AK3, F2RL1, FGF1, FGF5, FOXQ1, FTO, GAB1, GAPDH, GNPAT, GPI, GRB7, HERC5, ITGA2, KIDINS220, MAGEL2, MAP3K7, MAPK13, MAPKBP1, MAPRE1, NFE2L2, NSUN4, OR56A4, P2RX4, P2RY1, PARD6A, PIK3R4, POLR2L, PPM1A, PRMT3, RAB26, RAB7A, RAD51C, RNF11, RPS6KB1, S100A7, SLC2A10, SMC6, SRF, TAGLN3, TGFB1, TNFRSF13C, TPX2, TRIM54, TRIP4, USP5, ZBTB7B

Column: NIHMS1554664-supplement-Sup_DataSet_6.xlsx-GO_Astro_PD-Unnamed_79
Genes (59): AFG3L2, AKAP13, AZU1, BARD1, BCL6, CARTPT, CCNH, CHMP4B, CHRNB2, CST3, DCK, DDT, DNAJC27, DOCK10, DOCK3, DRD1, ENPP1, ENTPD4, FADD, FBXO5, FGF2, GHRL, GNRHR, HIF1A, HRG, ITGA9, JAK3, KIF11, KMT2A, LAPTM4B, LY9, MVB12A, MYO10, NFIL3, NLGN2, ODAD1, OPRD1, P2RX1, PDGFC, POLR2A, RC3H1, RPS6KA1, SCARB2, SEC24C, SEMA4C, SERPINC1, SETD4, SNX3, SPINK5, STXBP2, SYT5, TCIRG1, TCL1A, TNFSF13, TSC2, VRK1, WWP1, XBP1, ZBTB16

Column: NIHMS1554664-supplement-Sup_DataSet_6.xlsx-GO_Astro_PD-Unnamed_80
Genes (60): AHCYL2, APC, APOA1, APOBEC1, APP, AVPR1A, BRF1, C1QBP, CAPZA3, CD5, CDK6, CPNE6, CRYAB, CST4, DNAH11, EEF2KMT, EGF, EGFR, FBLL1, FCER1G, FCRL3, FEV, FOXRED2, GCG, HADH, HTT, IL12A, IL23R, IL2RA, IL4R, IL6, IQGAP2, KAT2B, KIF20B, LDLR, MAPKAPK5, MMP9, MPL, NPY2R, OPA1, OPRPN, OSM, PDCD10, PEDS1-UBE2V1, PHACTR2, PYCARD, RAC1, RCAN2, SACK1D, SCAI, SENP6, SHLD2, SLIT2, SNTB2, SOD1, SP2, STK11, TARBP2, TELO2, UBE2W

Column: NIHMS1554664-supplement-Sup_DataSet_6.xlsx-GO_Astro_PD-Unnamed_81
Genes (59): ABHD17C, ACTR8, ADAMTS7, AKAP10, AKT1, ANXA1, AP2A2, APP, C2CD5, CCKBR, CD40, CD81, CDA, CENPA, CREB1, CSK, DNMT3A, EGFR, EIF2AK4, EPHA1, FAF2, FGF7, FN1, GPI, GRIN1, HSPD1, IFT56, IKZF3, INS, INTS5, KCTD17, LGALS9, MAP1LC3C, MAP6, MAPK1, NDFIP1, NEK6, NET1, NFATC4, NLRP3, NUDT4, P2RX7, PLA2G7, PPP3CA, PRKN, PTN, PYHIN1, RBBP8, RNF114, SHROOM3, SLA2, SPON2, TAOK3, TMEM100, TOLLIP, WDR5, WFDC2, WNT5A, ZNF668

Column: NIHMS1554664-supplement-Sup_DataSet_6.xlsx-GO_Astro_PD-Unnamed_82
Genes (59): ABRA, ADNP, AGAP2, ARL8B, ARRB1, ARRB2, BCL2L1, BMP7, CAMK2G, CAV1, CBLC, CCN2, CCNL1, CNR1, COL1A1, CTSE, CXCL10, DTX1, ERRFI1, FOLR1, GCN1, GLP1R, GPRC6A, GSN, HYAL1, IL23A, IQCE, KATNB1, KCNA2, KNG1, LRSAM1, MED20, NDFIP1, NEK9, NETO1, NLRX1, NPFF, OR13F1, PDGFB, PEG3, PIAS4, PRMT6, PRPSAP1, RBX1, SFRP1, SLAMF6, SLC6A3, SP1, SPINT3, STK4, TANK, THAP11, TIRAP, TNFSF13, TSLIG3A, UBE2I, USP4, VAX2, XRCC5

Column: NIHMS1554664-supplement-Sup_DataSet_6.xlsx-GO_Astro_PD-Unnamed_83
Genes (60): ACP4, ALOX12, ALOXE3, AP2A1, ATG9A, ATM, BMP7, CDK4, CEACAM1, CEP41, CHRFAM7A, CMPK1, CSPP1, CXCL11, EPHB6, EPPIN, EPS8L2, ERP29, FOLR3, FOXP1, GPLD1, HAP1, HCK, HELLS, HRG, IFNG, IL1RN, IL6R, ITPKA, KIFC3, LAMTOR5, LRRK2, MASTL, MED1, MNDA, MSH6, NTMT2, PGF, PIK3R5, PRKCD, PSMC1, RAP1A, RARA, RCHY1, RHD, RIGI, SIRT7, SPP1, SYT12, TAB1, TAGLN, TESPA1, TKFC, TMBIM6, TRIB3, VEGFC, VRK3, WDR48, WDTC1, ZFPM2

Column: NIHMS1554664-supplement-Sup_DataSet_6.xlsx-GO_Astro_PD-Unnamed_84
Genes (60): AGR2, AP4B1, ASH1L, B2M, BAG1, BIRC7, CACNB3, CACTIN, CCND3, CD226, CD40, CMKLR1, CNIH2, CNOT9, CTLA4, DAB2IP, DYNC1H1, EEF1AKMT2, EPB41L5, ERBB2, ERCC2, ETNK2, F2R, FGF23, GLI3, GPR4, GTF2F2, HECTD3, INO80D, KAT2B, LGALS3, MAP1LC3B, MAPKAPK2, MYL12A, NEXN, NUP98, OSBPL8, P2RY12, PCMT1, PGM1, PIK3CA, PKIB, PML, PRKAR1A, PSAP, PSMB5, PTPN6, PTPRO, RASSF2, RC3H1, SLAMF1, SLC18A3, TAOK2, TECPR1, TGFB3, TKT, TYW5, USP14, USP8, ZNF217

Column: NIHMS1554664-supplement-Sup_DataSet_6.xlsx-GO_Astro_PD-Unnamed_85
Genes (59): ADAM8, AK1, ANXA1, ARHGEF7, AURKC, BHLHA15, BMP6, CAB39, CAPZA2, CASP3, CCL21, CD83, CEBPB, CLTB, DNMT3A, DOK5, ETF1, GBP1, GLI3, GPR35, GRAP, HLX, IL15, INAVA, LTA4H, MAP3K20, NCOR1, NFKBID, NR5A2, PCMTD2, PDCL2, PENK, PFKL, PIK3R1, PRLR, PSEN1, PSMD14, PSME2, PTAFR, RAB12, RHCE, RNF125, RNF6, RTN4, SCN11A, SEPTIN11, SERPINI2, SLC4A10, STK39, SWAP70, TAF13, TAF1L, TGFB1, TMOD4, TRADD, TRIB3, UBE2R2, VAV1, VTN

Column: NIHMS1554664-supplement-Sup_DataSet_6.xlsx-GO_Astro_PD-Unnamed_86
Genes (60): ADA, ADRB2, ARID1A, ARPC2, ATP6V0E1, AZI2, BIRC7, CCN2, CCNE1, CD164, CD180, CDK5RAP1, CLTC, COL7A1, CXCL8, DCTN1, ECM2, EGFR, ERLIN1, F2R, FADD, FKBP1B, GMPS, HAX1, HINFP, HSP90AA1, IFIH1, IRF4, KCNK4, LCMT1, MAPK3, MCOLN2, MTOR, NLRP12, OLFM4, OPRM1, PELI2, PF4V1, PKD2L1, PKN1, PLAC8, PPP2R1A, PPP3CA, PRKCA, PTGDR2, RACK1, RIOK3, RNF112, RNF24, SLC17A8, SLU7, SPRY2, SYK, TACR1, TEK, TF, TNIK, TRMT1L, VNN1, VPS16

Column: NIHMS1554664-supplement-Sup_DataSet_6.xlsx-GO_Astro_PD-Unnamed_87
Genes (59): ANG, ARRB2, BCL11A, CD27, CHAD, CIB1, CORO1A, CSKMT, CUL2, DOCK8, EGR1, EHD1, EPHB1, FGF23, FNDC1, GRK4, HERC2, HTR2A, IFI30, IL12B, IL17RC, INO80B, IRGM, KAT2B, KIT, LY96, MGRN1, MOCS2, MYLK3, NDN, NDUFS6, NFE2L2, NOTCH2, NUMBL, OVOL1, PDGFD, PEX7, PIK3CA, PIK3R1, PIK3R2, PPP2R3C, PRKAR2A, PTAFR, PTPRC, RAB11FIP5, RASSF2, RPH3AL, SACK1A, SLC25A29, SPATA13, SPTA1, STAG1, STAT3, STAT6, STXBP5L, SUFU, TBCD, TRIB3, WFDC1

Column: NIHMS1554664-supplement-Sup_DataSet_6.xlsx-GO_Astro_PD-Unnamed_88
Genes (54): ABI1, AKT3, ANXA1, APAF1, APP, ARHGEF37, BCL10, CISH, CLSPN, EGFR, ERBB2, FKBP8, FPR2, GATA3, GHR, GRIN2A, HM13, HMGN3, HPS5, HTR2A, IL12A, IL4, ITGB1BP1, KIF4B, MAPT, MEFV, METRN, MTERF4, NLGN1, NLRX1, NOD2, NPRL3, OR5T1, PATL1, PKP1, PRKAR2A, PRKCG, RGS9, SHC3, SHROOM1, SLA, SLC22A4, SLC25A25, SP3, STK24, TGFB1, TK2, TMBIM1, TNFRSF11A, TNFRSF21, UBE2S, UBE4B, UCN, USP34

Column: NIHMS1554664-supplement-Sup_DataSet_6.xlsx-GO_Astro_PD-Unnamed_89
Genes (56): APBB3, APPL2, C3AR1, CASC3, CCDC125, CD320, CDK6, CELF1, CEP170, CXCL12, DUSP1, DYNLL2, DYRK2, FBXO31, FCER1G, FLT1, GNAI2, HAVCR2, IL5, KIT, KLHL6, LIG1, LRAT, MFHAS1, MICALL2, MRGPRX2, MRM2, NLGN2, P2RX2, PARK7, PPIE, PROX1, PTGDR, PTK2B, PTPRJ, PYCARD, RELA, RPLP1, RTKN, SATB2, SEPTIN4, SIGLEC11, SLC22A5, SOD1, STK24, TENM2, TEPSIN, TERF1, TGFB2, UBE2G1, USP10, USP14, VWF, XCL1, ZC3H12A, ZNRF1

Column: NIHMS1554664-supplement-Sup_DataSet_6.xlsx-GO_Astro_PD-Unnamed_90
Genes (52): ADRA2A, AQP1, ATP6V1A, ATXN2L, B9D1, BIRC6, CALM2, CAT, CAV1, CCL19, CD300A, CDC6, CDK6, CERT1, CFL2, CTSH, DRD2, DUSP10, DYRK1A, EEF2K, ESRRA, F2RL1, FLT1, GSTP1, IL23R, ITGB2, LRRK2, MAPDA, MED10, MLH3, MTDH, NIPSNAP1, NRP2, OPRPN, OR13F1, PARP16, PDGFRB, PLEKHG7, RC3H1, RGCC, RGS10, SH2B3, SMAD7, SPOCK2, TEK, TRIM37, TSC2, TTBK2, UCHL5, VPS36, XCL2, ZC3H13

Column: NIHMS1554664-supplement-Sup_DataSet_6.xlsx-GO_Astro_PD-Unnamed_91
Genes (53): ADRA2A, ADRA2C, AIM2, ATAD2B, ATP13A2, CDC20, CDK5RAP3, CISH, CXCR4, DOCK10, DRD2, EEF1AKMT3, EGF, FER, GRB10, HES3, HEXIM2, HPCA, ITGB1BP1, ITM2B, ITPKB, JAML, LCMT2, LRRK2, LZTS2, MAP3K1, MAP3K10, MAP3K8, MAPK3, MKRN1, MYD88, MYO5A, NICN1, NOD2, NPR3, PCDH15, PDC, PKNOX2, PLEKHG4, PRKAR1A, PTEN, PTPN6, PYCARD, RAB10, RIPK2, RNF125, RPS27A, SELENOK, SYT17, TCF7L2, TNFSF11, TNIP2, VEGFB

Column: NIHMS1554664-supplement-Sup_DataSet_6.xlsx-GO_Astro_PD-Unnamed_92
Genes (54): ADTRP, AP2A1, ARHGEF12, ARID5B, ATOH8, AXIN1, BCL6, C1QA, CALM3, CCL22, CCT6A, CD59, CMKLR1, CSH1, CSK, DRD3, DTX3L, DUSP4, EIF2AK3, ENY2, EPS8, FGF8, GCG, HSP90AB1, HSPB1, IL6R, INPP5D, IQGAP1, ITGB1, KCND2, LATS1, LCP1, LNPEP, LYN, METTL8, MFN1, MYO1A, MYPOP, NHERF1, PLCG2, PRKAR1A, PTPRJ, RAB11A, RNF122, RWDD3, SNCA, SOX13, TEK, TNFRSF10A, TRIM24, UCHL5, UGGT2, USP35, ZMIZ1

Column: NIHMS1554664-supplement-Sup_DataSet_6.xlsx-GO_Astro_PD-Unnamed_93
Genes (53): ACSL3, ADAM17, ANKRD1, ANO6, ANTXR1, ARHGEF18, BAG3, C1QBP, CCL17, CD86, CDK8, CTCFL, DAG1, DRD3, EHD1, EXO1, GPHN, GRB14, HIPK4, HOMER2, IL13, IL6, ITGB1, ITSN2, KDM3B, LGALS9, MED6, MTOR, N4BP1, NPY2R, PIH1D1, PRKAG2, PRLR, PTK2B, PTPRO, PYCARD, S100A12, SCAMP1, SERPINC1, SIRT1, SLC6A17, SMC3, SRF, SYBU, TNFAIP3, TOM1L1, TWIST1, VPS45, YWHAE, ZBTB7A, ZC3H12A, ZC3H8, ZNF217

Column: NIHMS1554664-supplement-Sup_DataSet_6.xlsx-GO_Astro_PD-Unnamed_94
Genes (54): ADRA1A, AFAP1L2, ARHGEF15, ATPAF2, BANK1, CCL2, CCNY, CEP164, CHRNA7, CLCF1, CPNE3, CSK, CTPS1, CXCL3, CXCR2, DSTYK, FANCD2, FGFR4, FKTN, GHRL, GLIPR2, GPR183, GRID2, HLX, IL15, IL18, IL1B, INCENP, JAK2, KNG1, MTRR, MYOG, NDRG4, PDCD5, PLAU, PPWD1, PSMD7, PTPRR, RIPK1, RPS6KA1, RPTOR, SCN10A, SFRP1, SPRED2, STAT1, STIMATE, TLN2, UBC, UCHL3, VHL, VRK3, WFS1, WNT5A, ZFPM1

Column: NIHMS1554664-supplement-Sup_DataSet_6.xlsx-GO_Astro_PD-Unnamed_95
Genes (54): ABL1, ADAMTS12, AKR1C2, ANGPT1, ANKRD27, APLF, ASPN, ATP6V1B1, AXIN1, B4GALT1, BAIAP2, BICD1, CALM2, CEMIP, CEP126, CLK2, CORO1B, CSNK1G2, ECT2L, EFNB3, F2RL1, FBXO31, FBXW7, FOXS1, GPAT4, GPI, HCRTR1, HES1, HOMER1, HRG, IL10, KPNA1, LAT, MED1, NEK10, NEUROG3, NFKBIZ, NME6, PLCG1, POMK, PPBP, PPP1R8, PPP2CB, PRF1, PRKCA, PTAFR, PTGIS, RNF138, SCAMP5, SENP5, SNRPB, TMEM102, UBE2S, USP8

Column: NIHMS1554664-supplement-Sup_DataSet_6.xlsx-GO_Astro_PD-Unnamed_96
Genes (54): ADAM8, ADCK2, ADORA2B, AMBP, APOA1, BBC3, BCHE, CAMK1D, CCK, CDKN2A, CEACAM6, CGAS, CLK3, CPAP, CXCL1, DDX6, EGR2, ETAA1, FOXA2, GIT1, GPR20, GREM1, GRIA4, HHLA2, MACROD2, MDM2, MYH14, MZB1, NFE2L2, NLRP10, NRG1, PCK1, PPARGC1A, PPP3R1, PRKAR2A, PRKCA, PRMT1, PYCARD, RABGEF1, RAD23B, RAMP3, RIMS2, RIPK2, RREB1, SH3GLB1, SPPL2A, SPTBN4, SREBF2, STUB1, SYNE3, TLR4, VRK3, VTN, ZNF746

Column: NIHMS1554664-supplement-Sup_DataSet_6.xlsx-GO_Astro_PD-Unnamed_97
Genes (54): AMBRA1, ANGPT1, ARL6IP4, BCL2, BECN1, BFAR, BMP2, CARD8, CCR1, CDK12, CDK5R1, CDK7, CNR2, CSK, DPH3, EMG1, ENG, ENY2, FARP1, FLVCR1, GADD45B, GBA1, GGCX, GLIPR2, GRIN1, HSPA8, HTRA1, IFNA21, IL2, IRF7, ITSN1, LAT2, LRTM1, MAPK13, NRG2, P2RY11, PEX5L, PKN1, PTPRS, RASAL3, RC3H1, SCARB2, SEPTIN4, SET, SFRP1, SNX4, SOCS5, SOX9, STXBP3, TNFRSF18, TUBA3E, VAMP2, ZBTB20, ZEB1

Column: NIHMS1554664-supplement-Sup_DataSet_6.xlsx-GO_Astro_PD-Unnamed_98
Genes (52): AMBRA1, ARHGEF33, ASAP1, BECN1, CEBPB, COPS5, CRKL, DAPK3, DAZAP2, DGKQ, ERRFI1, FLII, FTL, GBA1, GLI1, IL18, IL1B, IL40, IMPDH2, IRF4, MEGF8, MME, NCF1, NCOA5, PIK3AP1, PKDCC, POR, PROC, RAB11FIP1, RASSF3, RECQL5, RIPK2, RNF38, RNF40, S100A14, SHLD1, SOCS2, STAT5A, STK3, SYK, TAOK3, TESK1, TFPI2, TRIM44, TRIM63, TRMT5, TSHZ2, URI1, VIPR1, VPS33A, ZAP70, ZBTB16

Column: NIHMS1554664-supplement-Sup_DataSet_6.xlsx-GO_Astro_PD-Unnamed_99
Genes (52): ADAM8, AKAP3, ARHGEF28, ASCL2, BAG4, BMP2, C1QTNF4, CACNG7, CAV1, CD5, CDKN2B, CSTA, CXCL17, DESI2, DHFR2, DYNLL1, EN1, EP400, FGF18, GPR35, HAT1, HNRNPU, HP1BP3, IFNA2, IGSF22, JAM3, KLK5, LEF1, MAPK1, NCAPG, NKTR, NRGN, PIH1D1, PLEK, PRDM7, RAPGEF1, RBPJL, RHOJ, RNF144B, RPE65, SIK2, SLC67A1, SQSTM1, SRPK2, STAT5B, STK3, TACR1, TRPV1, UBE2W, VPS37B, YJU2, ZFYVE28

Column: NIHMS1554664-supplement-Sup_DataSet_6.xlsx-GO_Astro_PD-Unnamed_100
Genes (52): ACVR1, ALDH1A2, AMHR2, APLP1, ARHGEF38, ATF4, BAG4, C5AR1, CAMK4, CCR7, CD55, CDKN2A, CREB1, CTNNA3, DNAJB6, DVL1, GHRL, GIMAP7, GREM1, GRIA1, HSF1, IGFBP2, IL12A, IL17D, IL23A, INSR, KLHDC3, LTBR, LYZ, MACF1, MAG, MAPK8IP1, METTL16, NEIL2, NFE2L2, NPPC, NRXN1, NTRK1, PDGFB, PPP2CB, PRKD2, RNF121, RORC, RPS6KA4, SCAMP2, SCNN1A, SHKBP1, TBC1D10C, TGFB1, USP45, WT1, ZBTB16

Column: NIHMS1554664-supplement-Sup_DataSet_6.xlsx-GO_Astro_PD-Unnamed_101
Genes (52): ACADL, AJUBA, ANAPC15, ARHGEF25, ASH2L, CABP1, CDC37, CDK4, CDKN2D, CLCF1, CLTC, DEK, EIF2AK3, EIF3A, F2R, FLT3LG, FMNL1, FUCA1, GBP2, HECW2, HPN, HSPD1, IFNG, IHH, IL27, IL36R, KLK7, LRRC4C, MTOR, MYD88, MYT1L, NOD1, NOP53, NR4A3, NRG1, ROR2, RPL5, RRAS, SGTA, SHC1, SPN, STAMBP, STXBP3, TAB1, TBC1D30, TGFB1, TIAM1, TMEM179B, TPI1, TPPP3, VIL1, ZFP36L2

Column: NIHMS1554664-supplement-Sup_DataSet_6.xlsx-GO_Astro_PD-Unnamed_102
Genes (51): AAMP, ABAT, ACVR1B, AICDA, ASIC3, ATAD5, ATR, CALM3, CARD8, CEP164, CMTM6, CXCL10, DGKI, DKK1, EGLN3, ELANE, EPO, FGF21, FSCN2, FZR1, GZMM, HDAC1, HERC3, IL33R, KCNB1, KIT, LANCL1, MBIP, MORF4L1, NFKBIZ, NPY1R, NSUN5, PCOLCE, PIGR, PIN1, PPARA, PPP2R1A, PRKCI, PTN, PTPN6, RECK, RHOQ, RMC1, RSPH4A, RUNX2, SH3RF1, SIN3A, TCL1A, TH, TLR1, USP22

Column: NIHMS1554664-supplement-Sup_DataSet_6.xlsx-GO_Astro_PD-Unnamed_103
Genes (50): CAPZA1, CBFA2T3, CCL24, CD200, CDK20, CDK6, CLK2, DHCR24, DISC1, DMTN, ESPN, GCNT2, GRIN2A, HELT, HERC6, IDE, IFNA5, KDR, MAK, MMP14, MTOR, NEDD9, NIPBL, NOP53, NPC1, NRG2, P2RY12, PAWR, PIK3CG, PIM1, PLA2G5, PLEK, PPIF, PPP1R9A, PPP2R1A, PRDM12, PSMF1, RNF8, SCRIB, SERPINE1, SOX9, SPINK4, TELO2, TGFA, TLR6, TRIB1, TRIM69, TRPM4, ZC3H12A, ZNF580

Column: NIHMS1554664-supplement-Sup_DataSet_6.xlsx-GO_Astro_PD-Unnamed_104
Genes (49): ADORA1, ADRA2C, APOA2, ASS1, BAG2, BRAF, C5, CAMP, CD28, CD83, CDKN2C, CR1, DLL4, FGF17, FXN, GHRL, GOT1, GSDME, GSK3A, HERC5, IFNA16, IGF2BP1, JUN, KANK1, KCNA5, KDR, LEP, MAPT, MED1, MPL, MSH6, NME9, PABPN1, PBLD, PIK3CG, PIK3R2, PSMB2, RIPK1, RNF26, RNF8, SCP2, SHTN1, SNAP23, SNX27, TEKT4, TRIM28, TULP1, UMOD, ZNF239

Column: NIHMS1554664-supplement-Sup_DataSet_6.xlsx-GO_Astro_PD-Unnamed_105
Genes (47): AMBP, APOE, BECN1, CAV1, CAV2, CCND3, CD40, CENPB, CFI, CILK1, COX4I1, CRHR1, CRYBA1, CXCL8, DVL1, EPO, F3, GRB2, GSK3A, H2AX, IFNK, ITIH5, LIF, MAD2L2, MAP2K5, NCMAP, NLRP3, NRG1, OPRD1, OTUD4, PACRG, PBXIP1, PINK1, RHOB, RNF185, RUNX1, SHANK1, SPRY1, TMEM201, TRAF6, TSHR, UNC13D, UPP1, VNN1, ZFP36L1, ZGPAT, ZNF304

Column: NIHMS1554664-supplement-Sup_DataSet_6.xlsx-GO_Astro_PD-Unnamed_106
Genes (48): ADA2, AKR1C1, CAMLG, CAPN7, CCR6, CD2, CDK5RAP3, CHRNA10, CLRN1, COX4I2, CUL4A, CUL9, CXCL12, DEFB114, DLGAP3, EMP2, ERBB4, FGFR4, GBA1, HES5, IL18, IRS2, ITPKA, MYO18A, NCK1, NOD1, NPY2R, NUGGC, PGLYRP3, PI3, PKDCC, PLA2G1B, PRMT7, RASA4, RHOT1, SERPINC1, SHANK2, SLC30A8, SLC34A1, SMOC2, SOCS2, SPOCK2, STK4, THRA, TMEM108, TTC8, UBE2R2, VEGFA

Column: NIHMS1554664-supplement-Sup_DataSet_6.xlsx-GO_Astro_PD-Unnamed_107
Genes (49): ADCY7, ADNP, ADORA1, AURKB, BTRC, CALM3, CAV1, CCK, CCL24, DUSP3, DVL1, EGFR, ELMOD2, EPO, EXOSC6, F2R, FBXO2, FGF19, GNA13, GPER1, HSP90AB1, HSPA9, HSPB1, KIF15, KIF20A, KMT5C, LCTL, MAML3, MYO6, P2RX1, PACRG, PDGFD, PELI2, PLCL2, PPARG, PRKG2, RAMP2, RARA, SGPL1, SIX1, SLPI, TNFRSF4, TRAF2, VEGFA, VSNL1, WNT3, ZBTB14, ZBTB7B, ZP4

Column: NIHMS1554664-supplement-Sup_DataSet_6.xlsx-GO_Astro_PD-Unnamed_108
Genes (48): ADA, BATF, BIRC7, C1QBP, CCL25, CD46, CDKL2, CLK3, CUL5, DPYD, DSP, DYDC2, ECE1, ERLIN1, EZH2, FAF2, FCGR1A, FCRL3, FPR2, GHSR, GID4, GPER1, GRK5, GUCA1B, HP1BP3, IFNA6, IGLL5, IL12B, INHBB, KIF6, LRRC3, LRRK2, MET, NKX3-1, NLRP10, PPARG, PRKAR1A, RAF1, SEM1, SERPINF1, SVIL, TAF10, THBS4, TRAT1, WFDC3, YWHAE, ZBTB20, ZNF536

Column: NIHMS1554664-supplement-Sup_DataSet_6.xlsx-GO_Astro_PD-Unnamed_109
Genes (48): ANAPC11, APBB1, ATE1, CCL7, CCNG1, DBF4B, EEF1A2, HMGCL, HSPB1, ICOS, IFNA8, IL4, INO80, JAGN1, KIF27, LRRK2, MAP3K12, MEN1, MPL, MYO5A, NHERF1, NLRP10, NOD2, NPLOC4, PAK2, PAXIP1, PCNA, PGLYRP2, PIK3CA, POSTN, PPIB, PRKAG2, PRPH2, RAB18, RAB25, RAF1, RBM14, RELN, RNF144A, SACK1B, SERPINB6, SLC39A10, SMAD5, SMARCA4, SREBF2, TGFBR1, VTN, ZC3H12A

Column: NIHMS1554664-supplement-Sup_DataSet_6.xlsx-GO_Astro_PD-Unnamed_110
Genes (48): ADIPOQ, AKR1C3, ARK2C, ARL6, C5, CAMK2N1, CCL2, CD1C, CDC25B, CDKN1A, CHI3L1, CRYAB, DNAI1, DPP3, FBXW4, FGF1, FKTN, GAS6, HOXD10, IKZF3, IL2, IPO13, LOXL2, MBD2, MINDY2, MST1R, MYH6, NDUFAF2, NLRP7, PELI1, PELI2, PEMT, PIK3CA, PIK3CD, PRKAR2A, PRRT2, RBPJ, REEP3, SCRT2, SELENOK, SNAP29, SP2, STARD13, TBK1, TGFBR1, TMEM163, TNFSF4, UNC13B

Column: NIHMS1554664-supplement-Sup_DataSet_6.xlsx-GO_Astro_PD-Unnamed_111
Genes (46): ABTB1, ADA, APOA1, ARF4, ASPN, BIRC2, C3AR1, C5, CARD11, CARD9, CBLC, CCNB1, CST8, DSTYK, F2RL1, FBXL15, FCER1G, GRK7, HRG, IGF2, IL23R, LRRTM1, LY96, MAPK1, MTOR, MYO1C, NDEL1, NR4A1, OTUB1, PLG, POSTN, PSMA1, RAB8A, RAP2B, RAPGEF1, RICTOR, RND2, ROCK2, RPS6KA1, SMC4, SNX25, SOX15, STING1, THUMPD3, TRIB3, ULK3

Column: NIHMS1554664-supplement-Sup_DataSet_6.xlsx-GO_Astro_PD-Unnamed_112
Genes (45): ACTR8, AFAP1L2, ALDH6A1, AMBP, ANKRD11, ARF4, BCL6, CDK5, DUSP19, EFNB3, ENTPD4, EPHB2, ETS1, EXOSC6, FES, FGF8, GAPDH, HMGB1, MAPRE2, MYB, MYL4, MYLK3, MYORG, NCOA5, NLRP3, NOSIP, NRL, PGLYRP3, PIWIL4, PLA2G3, PLAU, PPARGC1A, PRKAR2A, PSMF1, RABGEF1, RASSF2, SCG2, SHANK3, SIGIRR, TESK1, TNIP2, TSHB, UBE2S, USP6, VHL

Column: NIHMS1554664-supplement-Sup_DataSet_6.xlsx-GO_Astro_PD-Unnamed_113
Genes (44): AKR1B10, ANGPT4, ANXA1, CCDC47, CCL11, CCN2, CCNL1, CD86, CHORDC1, COP1, CSF1R, CST11, CYB5R3, DUSP26, ECT2, EPHB1, GNAT1, IDE, IFNLR1, IHH, IL1RAP, KANK1, LDHA, LGALS9, MAP3K8, MAPK14, MIDN, NEDD8, NFAM1, NFE2, NHERF1, PCK1, PDPK1, PWP1, RAPGEF1, RGS14, RTN4, SH3TC2, STAT3, STOX1, TPM2, TRIM28, TUBA1A, ZBTB7B

Column: NIHMS1554664-supplement-Sup_DataSet_6.xlsx-GO_Astro_PD-Unnamed_114
Genes (45): ADRM1, ATF5, AZU1, CBL, CDK2AP2, CREB3, CXCL8, DHX30, DKK1, ETS1, F13A1, FANCL, FLRT3, FRS2, GNAI2, GTPBP4, IFIT1, IFT57, KCNIP2, MBP, MEX3B, MINK1, NLGN1, NLRP7, P2RX4, PAK5, PERP, PGLYRP2, PTK2, PTPN22, RCSD1, S1PR2, SETDB2, SH3D19, SPDYA, TGFBR2, TLR9, TNFAIP1, TOM1, UBR3, UCKL1, VAMP8, WNT1, WNT5A, ZFYVE27

Column: NIHMS1554664-supplement-Sup_DataSet_6.xlsx-GO_Astro_PD-Unnamed_115
Genes (45): ADRB2, AGT, BCCIP, CAMK2N2, CARD11, CCL19, CCL7, CHEK2, CSNK1D, CTLA4, DNAH1, GRIA2, HES1, HID1, HIPK3, HMGB1, HMOX1, HTR2A, IL1B, ILK, IRF1, MARCHF1, MDM2, NIBAN2, NOTCH2, NR4A3, NRG4, ORM1, PCNA, PKIG, PRDX5, RAPGEF1, RAPGEF2, ROPN1B, STAT1, TNFRSF13B, TNFSF13, TRAF3, UBB, UBE2D3, UBQLN1, VEGFA, VPS16, VPS8, ZNF804A

Column: NIHMS1554664-supplement-Sup_DataSet_6.xlsx-GO_Astro_PD-Unnamed_116
Genes (44): ARSA, C5AR2, CASP3, CCL2, CD1D, CD55, CIB2, CLIC4, CLU, CMTR1, CORO1C, CXCL12, DAP, EIF4G2, FOXA2, GPAM, GRK1, HAS2, HILPDA, HYAL1, IGF2, IL23R, IRS1, KLF4, MAP3K8, MAPK4, MARCHF6, MAX, MBD2, MIF, MYBPHL, MYD88, NEK4, PNP, PSME3, PTEN, PZP, REEP4, SOCS5, STK24, SUMO1, TLR9, WFS1, ZC3H12A

Column: NIHMS1554664-supplement-Sup_DataSet_6.xlsx-GO_Astro_PD-Unnamed_117
Genes (45): ARPC4, AXL, BRIP1, CACYBP, CCL8, CD1C, CD274, CHD7, CORO1C, DAB2IP, DKK1, EIF3A, F10, FBXW7, FGG, FLT1, FOXM1, HAP1, HHLA2, HUNK, IAPP, IL15, IL1A, IRF4, KNG1, LILRA2, LRRK2, MDM2, NLRP3, OPA1, PCBP2, PDGFRA, PHF21A, PKIA, RGS14, SAA1, SHLD3, SKP2, SPRED1, STAT5A, SYNGR1, SYNPO, TACR1, USP29, WFIKKN1

Column: NIHMS1554664-supplement-Sup_DataSet_6.xlsx-GO_Astro_PD-Unnamed_118
Genes (44): ACTR3, AKT1, APRT, ATP13A2, BCL2, BRIP1, BTC, CAPRIN2, CCDC88A, CCNY, CTSG, CX3CR1, DAPK1, DCXR, DUSP16, EGLN1, ENPP2, FGB, GATA4, HAVCR2, HCRTR1, HRG, IL27, JAGN1, LRTM2, LYN, MAP2K6, MAPK3, PLEKHA1, POR, PPP1CA, PROZ, PRPF19, RNF145, SCAMP3, SHH, SLAMF6, TGS1, TICAM2, TNFSF11, TRIM21, VEGFB, VIL1, ZAP70

Column: NIHMS1554664-supplement-Sup_DataSet_6.xlsx-GO_Astro_PD-Unnamed_119
Genes (43): ACD, ACTL6A, ALKBH8, ANAPC15, BRIP1, CCL11, CD36, CDK5RAP3, CDKN1B, CENPA, CNIH2, CUX2, DNAH6, EOMES, EPB41L5, FAM161A, FAM162A, FGFBP1, GHSR, GREM1, HSPH1, IGLL5, IRS1, LAMTOR3, MFN2, MST1, NAGA, PIM1, PLK4, PPAT, PPIF, PRKCG, PRL, PTGER4, PTPN2, PYGL, RNF44, SRC, STYXL1, SYK, UNC13B, USPL1, ZFYVE28

Column: NIHMS1554664-supplement-Sup_DataSet_6.xlsx-GO_Astro_PD-Unnamed_120
Genes (42): ATP6V1D, AXIN1, BAIAP2, BAIAP2L2, BIRC2, BLZF1, CCNA1, CD34, CD80, CDC42BPA, CEBPB, CHMP3, CHMP6, CRYBA1, DUSP3, EPHA7, GABARAP, GATA4, GPATCH3, INHBA, ITGA4, MAPK10, METTL3, MTOR, NAPEPLD, NKX3-1, NT5M, P2RY12, PRCP, PTPN6, RARG, RASAL1, RNF217, RTF1, SERPINI2, SLC2A8, SPINK2, STAT5B, TSPAN8, TTPA, WRAP73, ZC3H12A

Column: NIHMS1554664-supplement-Sup_DataSet_6.xlsx-GO_Astro_PD-Unnamed_121
Genes (42): ATP6V1F, BIRC6, CAMK2D, CCL19, CCR2, CD300LG, CDK1, CDK5R1, CDK5RAP3, CHGA, CLTA, CMKLR1, COL7A1, CPEB2, DDB2, DHCR7, F2RL3, FBXO11, FN1, GPR55, GPRC5B, GRB2, GRK5, IFT54, MAP2K5, PDC, POT1, PRDX6, PRKAR1A, PRPS1L1, PTK2, RAG1, RAPGEF2, RNF168, SHPRH, SKIL, SLC37A4, STK38, STUB1, TLR6, UBE4A, UST

Column: NIHMS1554664-supplement-Sup_DataSet_6.xlsx-GO_Astro_PD-Unnamed_122
Genes (42): ADORA2A, ANO6, APC, APTX, AXL, C1QBP, CARD16, CASP1, CTSS, DCLK2, DHRS2, ERBB4, F2RL1, FAM20A, GRIN1, HEG1, IFT57, IGF2, IGFBP2, KCTD10, MADD, MAP3K3, MAS1, MGARP, MYD88, MYLK4, NLN, NME1, NRG4, PARD3B, PIK3CA, POPDC1, PPP2R5D, PRKRIP1, RPA2, SPRY2, SSX2IP, TET1, THBS1, UBE2I, UCP2, UHRF2

Column: NIHMS1554664-supplement-Sup_DataSet_6.xlsx-GO_Astro_PD-Unnamed_123
Genes (41): ABCG5, ARHGEF2, ATF6, CD81, CIDEA, CSK, CXCR2, DDN, DHX58, DOCK6, DTX3L, DUS2, DUSP22, FGF2, GDF15, GPNMB, IL36R, INSR, KIF17, LRRC4, LRSAM1, MAP2K6, MC3R, MMP9, NFKBID, NME2, NR2E1, PRDM5, PSMD14, PTPN11, RELA, SHLD2, STAT5B, TRPC6, TSC1, TTBK1, TTLL6, USP17L2, USP30, USP5, YAP1

Column: NIHMS1554664-supplement-Sup_DataSet_6.xlsx-GO_Astro_PD-Unnamed_124
Genes (42): ADGRB1, ANXA3, APOBEC3G, APOE, ARPP19, ASS1, CASP1, CCL13, CDC20, CEMIP, CENPF, CLEC4E, DEFB114, DUSP3, EGFR, FBXO9, HERC4, HTRA2, IL7R, KLF4, LAMTOR3, LYN, MAP3K7, MAP6, MLST8, NCKAP1L, NFS1, NID1, NNT, NQO2, PELI3, PIK3CD, PYGB, SETD1B, SLC9B2, SMAD6, SOCS4, SPTBN2, SRF, TRPC3, TRPV4, UBE2B

Column: NIHMS1554664-supplement-Sup_DataSet_6.xlsx-GO_Astro_PD-Unnamed_125
Genes (42): ACVRL1, APOBEC3C, ASCL1, ATP6V1E1, BAG2, CAMK1D, CAMK2G, CCL19, CDKN1A, CDKN2D, CLEC4D, CTSB, DAB2IP, DNAJC5, F12, FES, FN1, GNMT, HDAC3, HEXIM2, HMGCR, IFT46, IL12A, INS, LILRA2, LTBR, MAPK10, METTL21C, NCOA2, NEK6, NHERF1, PTPN11, RIPK2, SH3PXD2B, SLC8A1, STMN1, THBS1, TRAF6, UBE3B, USP15, VEGFA, ZP4

Column: NIHMS1554664-supplement-Sup_DataSet_6.xlsx-GO_Astro_PD-Unnamed_126
Genes (40): ACVRL1, AP1G1, ATM, CD46, CDKN1C, CTSZ, DNAH12, EFNB2, EPGN, FAF2, FGF7, HPSE, HSPE1, IL26, INPP5D, KCND2, MDM2, MIF, MTHFR, NSL1, NUP153, PDE4B, PDE4D, PKD2, PKIG, RAPGEF2, RBSN, RNF144A, SELENOS, SEMA5A, SKIC8, SLF2, SSC5D, STK3, TBL1XR1, TLR4, TMBIM6, TMEM184A, TNFAIP1, USP3

Column: NIHMS1554664-supplement-Sup_DataSet_6.xlsx-GO_Astro_PD-Unnamed_127
Genes (39): APOC1, BAIAP2, BIRC6, C1QTNF1, CCL21, CCND1, CYP1A1, DCSTAMP, FBXO4, GCNT2, HGS, IL1B, KCNE1, LGALS9, MAP2K1, MARVELD3, OPRL1, PDE4B, PIP5K1C, POLG, PPARG, PPP2CA, RAF1, SIRPB1, SKP1, SLITRK1, SMAD4, SPARC, STAG1, STAT6, TAOK2, TCP1, TMBIM6, TNFRSF10A, TNFSF4, UBE2N, USP37, WDR35, WFS1

Column: NIHMS1554664-supplement-Sup_DataSet_6.xlsx-GO_Astro_PD-Unnamed_128
Genes (39): AFAP1L2, ANKS1B, APOA1, ARRB1, BPI, BST2, CACUL1, CCL13, CCND2, CHORDC1, CLU, CRBN, CSNK1A1, DMRTC2, DNAH7, EPHA4, H3-3B, HIPK3, LATS2, LEP, MACROH2A1, NFKBID, NPBWR2, PDE6G, PDPK1, PIH1D1, PML, PRELID1, PTPRE, RMI1, S100A14, SASH1, SOD1, TCP11L1, TICRR, TNFSF9, UBAP1, USP44, YOD1

Column: NIHMS1554664-supplement-Sup_DataSet_6.xlsx-GO_Astro_PD-Unnamed_129
Genes (39): ACTL6A, ADIPOQ, AP3B1, ARAP1, ARK2N, AURKB, BCAS3, BTC, CST3, CTC1, CXCL10, CXCL17, CYP1A1, DHCR24, DNMT3L, DYNC2I2, EMILIN1, FZR1, HIPK3, ITFG2, KAT2B, LRRK1, MARCHF8, MYB, NUP214, OPRM1, PCID2, PELP1, PLCB1, PPP1CC, PRKAA1, PTK2B, RNF7, SAG, SENP5, SETDB1, SOCS5, STAT3, TBCCD1

Column: NIHMS1554664-supplement-Sup_DataSet_6.xlsx-GO_Astro_PD-Unnamed_130
Genes (38): ABTB1, AKT1, CARM1, CCR7, CD19, CNTRL, ENSA, F2R, FGF2, FOXM1, GALR3, GMFG, HPS6, IFNB1, ITGB1BP1, KL, LGALS9, MADD, MAPK11, MAPK14, MAPT, MED21, NOL3, PARK7, PRKAR2A, PRTN3, PTPN11, RCC2, SLC30A10, SPOP, TANK, TGFB1, TNIK, TP53, VAPA, VAV3, WNT5A, YWHAG

Column: NIHMS1554664-supplement-Sup_DataSet_6.xlsx-GO_Astro_PD-Unnamed_131
Genes (39): ATP5IF1, B2M, BBOF1, CD81, CXCR4, DNAJC3, DUSP16, DUSP22, DUSP6, EPHA2, FOXS1, GPR183, GRB2, GSK3A, HRH1, HYAL3, IDH2, LAMA2, LBP, MALT1, MAP6D1, MEN1, MVB12B, NEK6, NPEPPS, NPRL2, NR4A3, OBSCN, PDGFRA, PKLR, PLXNA1, PRDM16, PSMD14, SOCS6, STAM, TRIP12, UCHL5, ZBTB1, ZNF750

Column: NIHMS1554664-supplement-Sup_DataSet_6.xlsx-GO_Astro_PD-Unnamed_132
Genes (39): ADCYAP1, APLF, AUP1, C5AR1, CBLB, CBX4, CD28, DGKQ, DUSP10, F3, GAS6, GATA6, GORASP1, GPAM, GTF2H1, IFT43, IL1RAP, LDLR, LONRF1, MAPK13, MTA1, MTF2, NEK9, OLFM4, P2RX4, PIK3CG, PKIA, PLAG1, RASAL1, RASGRP1, ROCK2, RPL5, SH3BP5, TICAM1, TOR1A, TRPV1, VEGFA, VPS39, ZGPAT

Column: NIHMS1554664-supplement-Sup_DataSet_6.xlsx-GO_Astro_PD-Unnamed_133
Genes (37): APC, APOE, BMP8A, CCL19, CD36, CISH, CSF1, DNAH2, DNAL1, DUSP16, EGR2, ERBB4, GAREM1, HMGCR, IGLL1, IRAK4, LRRC4B, MAEL, NOD1, PHKG2, PRDM15, PSMD7, PTPN6, RHOB, SERPINC1, SFRP2, SIPA1L1, SNX20, SOCS5, SRC, SUMO1, TEK, TGFB3, TP53, TRIM11, TTL, USP20

Column: NIHMS1554664-supplement-Sup_DataSet_6.xlsx-GO_Astro_PD-Unnamed_134
Genes (39): ARRB2, CCNB2, CD274, CD320, CDK4, CDK5R2, CDKN1B, COTL1, DNM3, EGFR, EIF4G1, ESRRB, EZH2, FGF1, ITGA1, KNTC1, MAS1, METTL25B, NFE2L2, NUP62, OPRM1, PELI1, PHF21A, POU3F2, PPP1R1B, PSMB7, PTGER4, PTPN11, PTPRG, RERE, RPS6KA1, SH3RF1, SMAD4, SOX15, STAT5B, TCTN3, TLX2, TUBA1B, UBE2G2

Column: NIHMS1554664-supplement-Sup_DataSet_6.xlsx-GO_Astro_PD-Unnamed_135
Genes (38): CCN2, CEP89, CKLF, CRISPLD2, DYRK1A, ERRFI1, IFNB1, IFNG, ITGA1, KBTBD4, KIF18B, LBP, LILRB2, LPAR1, MDM2, MICAL1, MYC, NRXN1, NUP43, PARK7, PMAIP1, PODNL1, PRKAG2, PRKN, PTPN2, QARS1, RABGEF1, RTN4, SETDB1, SFTPC, SLIT2, SLITRK6, SMAD4, STAR, STK38, TNFSF18, WWC1, ZNF675

Column: NIHMS1554664-supplement-Sup_DataSet_6.xlsx-GO_Astro_PD-Unnamed_136
Genes (37): AGT, AKT1, ANTXR1, BRAF, CDKN2B, CPPED1, CTNND1, DLX1, EDEM3, FFAR4, FN1, HCLS1, HSF1, IL33, IRAK4, KIF24, LRRC15, MASTL, MED7, MIF, NECTIN2, OPN4, PARK7, PDGFRB, PEDS1-UBE2V1, PLK2, PTPN6, RAMP2, SART1, SERPINF1, SHLD1, SMYD2, TEC, TGFBR1, TNFRSF11A, TNFSF11, WDR35

Column: NIHMS1554664-supplement-Sup_DataSet_6.xlsx-GO_Astro_PD-Unnamed_137
Genes (38): APAF1, ARC, ASH1L, C5, CDKN1A, CKS1B, DOCK5, EPO, ERBB2, GPS2, GSN, HIPK4, HMOX2, HSPH1, INSIG1, LYN, MALT1, MAP3K3, MAPT, NSG2, ODF2L, PARP1, PDCD10, PPARG, RIPK1, RNASEL, RNF19B, SASH1, SERPINE2, SETD7, SH3RF2, STK25, TEX14, TSPYL5, VNN1, WTIP, ZFP36L1, ZNF683

Column: NIHMS1554664-supplement-Sup_DataSet_6.xlsx-GO_Astro_PD-Unnamed_138
Genes (37): ALAD, ANGPTL3, ATP1B1, BBS9, CAMKMT, CCL19, CD28, CHUK, DUSP22, EGFR, FBXO2, GADD45A, GRM3, INSR, LCK, LILRB2, MAPK14, NOTCH1, PDE2A, PTCH1, PTK2B, PYCARD, RAC1, RAMP1, RAPGEF1, RNF111, RPL23, SIK3, SIRT3, STAMBPL1, SVIL, TBC1D4, TENT4B, TNFRSF10B, TRAK2, TRIB1, WNT5A

Column: NIHMS1554664-supplement-Sup_DataSet_6.xlsx-GO_Astro_PD-Unnamed_139
Genes (37): ACSL1, APP, ARNT, BARD1, BECN1, CAT, CD3E, CD80, CDCA5, CSTA, DNAH10, EGR3, EPHA4, ERBIN, EXO1, FBXO6, GAS6, GH2, GNAI2, HSPBP1, IL6, MAPT, METTL21A, NEURL1, PODN, RARA, RGS2, RNF166, SEPTIN7, SQSTM1, SSTR4, STK38, STX4, TAL2, UBA52, VEGFC, WASHC2C

Column: NIHMS1554664-supplement-Sup_DataSet_6.xlsx-GO_Astro_PD-Unnamed_140
Genes (37): CCND3, CCR2, CSH1, DNAI1, DNM3, DOCK1, FLOT2, GATA4, GRID2IP, HELT, KCNJ11, LIG4, MAP3K8, MAPKAPK3, METTL14, MMACHC, NEK10, NLRP12, NME5, PDS5A, PKLR, PRDM14, PTH, RGS4, RHOD, RNF41, SH3BP5L, SPINK5, TIPE3, TNFSF10, TNR, TRAF2, UBE2V1, UBE2Z, UCHL5, USP8, VPS35L

Column: NIHMS1554664-supplement-Sup_DataSet_6.xlsx-GO_Astro_PD-Unnamed_141
Genes (36): ADAM17, ANXA11, AP3B1, BRIP1, C1QTNF12, CCL20, CCNE2, CDC20, CLCF1, COPS4, CTSH, DCTN1, DKK1, DUSP22, EPHA2, GBP1, GPR21, HERC2, HMGCR, IFNA2, IFNL1, IFT81, NGF, NMUR2, NOTCH1, PIK3CA, PSEN2, RECK, REP15, RHOU, SETD7, SHISA9, SLC16A1, TGFBR2, UBR1, VPS45

Column: NIHMS1554664-supplement-Sup_DataSet_6.xlsx-GO_Astro_PD-Unnamed_142
Genes (36): ADRB3, AMFR, ANXA1, ARRDC3, ATP5F1A, ATP8B4, CCN1, CCNY, DNAJC27, EPRS1, FAM110C, GAPT, GAS6, GBP1, HAUS3, KIF14, LRRK2, MYOD1, NCKAP1L, NUAK2, RPS27A, RXFP2, SEPTIN7, SFN, SHANK3, SPINK4, STXBP1, TMEM9B, TNFAIP3, TTC21B, USF1, VAV3, VEGFA, WDR20, WTAP, ZEB1

Column: NIHMS1554664-supplement-Sup_DataSet_6.xlsx-GO_Astro_PD-Unnamed_143
Genes (35): APOD, B9D2, CLTA, CYP2A6, DCPH1, EPHB2, FBXL5, GCG, GHR, IRS2, ITIH5, LIMD1, LRRTM4, MPL, NDRG1, NEDD8, POLR3A, PPP2CA, PREX1, PRKCI, PTPN22, PTPRR, SLC2A8, SOCS1, STC1, STK40, TAOK3, TLR4, UBE2B, UBE2J2, UBE2S, USP3, VPS37D, XCL1, ZNF683

Column: NIHMS1554664-supplement-Sup_DataSet_6.xlsx-GO_Astro_PD-Unnamed_144
Genes (34): ACVR1C, ASAH1, ATAD5, ATP6V1G1, BOK, CAMK2D, CDK5R1, COPS3, CSN2, CSNK1G2, FGF3, HLCS, HMGCR, INHA, ITGB1BP1, MED27, MEPCE, NF1, NUS1, PRKAR1A, SDC4, SNRK, SNX9, STK11, STK25, TLN1, UBE2B, VAX1, VTCN1, WWC1, XCL2, XRCC2, ZFP36L1, ZWINT

Column: NIHMS1554664-supplement-Sup_DataSet_6.xlsx-GO_Astro_PD-Unnamed_145
Genes (35): ADARB1, ANGPT1, APOA1, ARFGEF2, ARRB2, BCL6, CCNG1, CLVS1, DENND4C, DUSP1, DUSP10, ECRG4, EPHA4, FAM20A, FOXO1, GFRAL, GSTM1, IFNA21, IFNW1, IL6ST, LILRB4, MAN2B1, MED11, NSD3, PAM, PI3, PPP1R1A, PRKCD, RREB1, SMCR8, SRSF2, SVIP, TRIM28, TUBA1B, TUBB3

Column: NIHMS1554664-supplement-Sup_DataSet_6.xlsx-GO_Astro_PD-Unnamed_146
Genes (34): AGT, AKR1C3, ARRB1, CD28, CPEB2, DIO3, DNAJC15, EFNB2, GNAI2, GSTM3, IL2RA, KCNMB1, MMD, MYL12B, PARD6B, PEX6, PHKG1, PIM3, PPP2CA, PRDM14, PRKCA, RAD23B, RAP1A, RELB, S100A7, SLPI, SNX18, SOCS4, SYVN1, THRB, TNFRSF18, TP53, TPCN2, TRAF3

Column: NIHMS1554664-supplement-Sup_DataSet_6.xlsx-GO_Astro_PD-Unnamed_147
Genes (34): ACKR3, ALAD, ALPL, ANXA1, CLU, EREG, FANCA, FGF1, FOXK2, HSPH1, IL1B, ILK, LAMTOR2, MAP2K6, MGARP, MSGN1, MTOR, NPRL2, NTMT1, PAK2, PRCP, RCC2, RETN, SERPINE2, SPP1, SRC, TBCC, TPP2, TRIM58, UBE2G1, WFDC3, WNT7A, WWP2, ZFPM1
